Paper: PMC6064949
Gene lists read by software from the paper's tables and supplementary files (Rummagene). Names were converted to human gene symbols, whatever the organism studied; row order is not kept.

Column: fimmu-09-01667.nxml--Gene
Caption: transcription kit (Takara, Japan) according to the manufacturer’s instructions. Primers are shown in Table **1**  Oligonucleotide primers of rat used in real-time quantitative PCRIL-1βIL-6TNF-αLBPCD14TLR4NF-kBiaβ actinCCL3
Genes (5): TLR4, LBP, IL6, CD14, CCL3
